Paper: PMC11825425
Gene lists read by software from the paper's tables and supplementary files (Rummagene). Names were converted to human gene symbols, whatever the organism studied; row order is not kept.

Column: 12672_2025_Article_1957.nxml-Table_1-Protein_name
Genes (17): EXOSC10, YBX1, MATR3, CPSF1, NUCLEOLIN, DIS3L, CALR, PARN, SYMPK, YBX3, IFIT5, TOE1, CPSF2, DIS3, TENT4B, CPSF4, FIP1L1
